Gene lists read by software from the paper's tables and supplementary files (Rummagene). Names were converted to human gene symbols, whatever the organism studied; row order is not kept.

Genes (10): HDAC1 HDAC2 IRS4 KDM1A RBBP4 RBBP7 SIRT1 USP9X ZEB2 ZNF516
Column: 41467_2017_702_MOESM2_ESM.xlsx-Table_S1-Unnamed_1
Caption: To gain a mechanistic insight into the ZNF5**1**  Supplementary Data 1

Paper: PMC5612949
